Paper: PMC5940770 (part 35 of 49)
Gene lists read by software from the paper's tables and supplementary files (Rummagene). Names were converted to human gene symbols, whatever the organism studied; row order is not kept.

Column: 41598_2018_25357_MOESM4_ESM.xlsx-Pathway_database-Unnamed_422
Caption: we queried the induced DE genes in the MSigDB database32. Nine of the top 1**5**  Supplementary table 5
Genes (72): PXK PRIM2 PEA15 MYO6 HS6ST1 ID1 RPA3 WNK4 SNF8 HNRNPF JAKMIP1 PRPF6 RRP1 TSC22D1 GABRG2 NLRC4 TGM3 NR2C2 SLC27A1 HDAC6 SERTAD1 NPM1 SAMM50 UTP11 IFI16 PPEF1 KCNN1 NOD1 PDGFRA LAMA3 UNC13B OR11A1 ISG20 EPB41 CLCN3 MTIF2 CLEC5A FOXE1 OR2M3 SLC8A2 TRIAP1 GNL2 NFIL3 HTR3B PPARD HRAS TCN2 HNRNPC RORB SLC25A10 MIF PPP4R2 EIF2B1 MYD88 TOP2B GABRR2 PCNA PDCD4 GGCX VPS72 SLC4A2 PML ZWINT NUAK2 MAPK8IP3 TWIST2 DEGS1 TERF2IP HTR7 DUSP8 RUVBL2 GP9

Column: 41598_2018_25357_MOESM4_ESM.xlsx-Pathway_database-Unnamed_423
Caption: we queried the induced DE genes in the MSigDB database32. Nine of the top 1**5**  Supplementary table 5
Genes (72): SAR1B HGFAC MYOD1 NLRP12 HNRNPF RPS6KB2 QPRT POSTN SNW1 GHRL PDLIM5 OR2M4 TFF3 RPA4 ATP23 EIF2B2 PER1 KCNN3 GABRQ HTR4 CLDN14 GPA33 MCM3AP TWIST1 ID2 DERL1 SLC27A2 SLC8A3 SESN1 NR2E3 NUP62 LAMB1 PSMC5 MKNK2 NFIX NOD2 PPEF2 MTIF3 EPB41L2 ICAM1 JAZF1 HNRNPH1 TWIST2 MYO6 FOXE3 RPL6 TERT XRCC6 RRP9 ITGAL VCP HSD17B3 PRKAR1A DUSP9 SLC5A7 SLC4A3 GAL3ST1 PDGFRB TIMM50 S100A12 OR11G2 PEG10 UBE2V1 NPTX1 GNL3 CLEC7A UTP11 IFRD1 PPP5C HSP90AA1 PPP1R13B TOPBP1

Column: 41598_2018_25357_MOESM4_ESM.xlsx-Pathway_database-Unnamed_424
Caption: we queried the induced DE genes in the MSigDB database32. Nine of the top 1**5**  Supplementary table 5
Genes (70): DYRK2 RSF1 TOPORS NAA15 PER1 YY1 KCNN4 ICAM2 SEC11A TENM1 XYLB LAMB3 PPP6C NFKB1 UBN1 VCP FOXF1 OR14A16 NR2F2 MTRF1 RPS6KA4 HNRNPH2 HTATIP2 PPM1B NPY VDAC1 SLC5A6 HSPA4L OR2M5 EIF2B3 HTR5A GALNT3 TFPI2 MDFI TESK2 GABRR1 PDGFRL ITGAV GPC1 SFN S100A7 SOD1 MZF1 KAT5 DERL2 ID3 GHSR IGF1 HNRNPH1 CLN3 SLC27A5 CLDN17 RAB3A PRPF6 PEX14 TXNDC5 NMBR PIF1 EPB41L3 NOL8 MLN SNX6 HASPIN POU1F1 TLK1 PTF1A HIPK3 SAE1 PPP1R15A RPL6

Column: 41598_2018_25357_MOESM4_ESM.xlsx-Pathway_database-Unnamed_425
Caption: we queried the induced DE genes in the MSigDB database32. Nine of the top 1**5**  Supplementary table 5
Genes (71): ICAM3 PPP2CA SLC6A1 GJA1 PTGER3 NAA16 FOXF2 RUNX1 LAMC1 PSMC5 SEC11C VEGFA GALR1 RTCA PPM1D UBB HNRNPH2 NOP2 MFN2 IGF2 HMGA1 TFRC GPC3 HSPB1 NAA15 SFTPD ZBTB16 MAP3K20 OR2M7 POU2F3 TFAM OPA1 HNRNPK PEX14 OR14C36 DERL3 HTR6 KCNQ1 VDAC1 SLC44A1 SAR1B SOS1 UBP1 RPS6KA5 TLK2 PFDN5 SOD2 PGLYRP1 NMI PKD2 KATNB1 EPB42 NR3C1 PRDX4 CLN5 S100A8 CLDN8 MLNR MXD4 RABGGTA ID4 HTT TP53 ECEL1 NRBP1 EIF2B4 GABRR2 SPN GSK3B ITGB1 NFKB2

Column: 41598_2018_25357_MOESM4_ESM.xlsx-Pathway_database-Unnamed_426
Caption: we queried the induced DE genes in the MSigDB database32. Nine of the top 1**5**  Supplementary table 5
Genes (70): NAA16 MPL ITGB2 ECM1 VEGFA NOTCH2 SPARC HSPBP1 TFB2M SOX12 GAL3ST1 PPM1G RABGGTB LAMC2 SEC13 PTF1A RREB1 FOXH1 RUNX1T1 UNC13B HUNK HPS4 HTR7 KCNQ2 S100A9 PPP2R1A PHB1 WRN NAMPT MYBBP1A UBTF NUDT4 DHCR7 GTF2F1 SLC6A2 HNRNPL EIF2B5 OR14J1 PGLYRP2 RTN4 NR5A1 IFNK ZBTB32 EPCAM NFRKB TGFB1 TNK1 GJA4 GPC4 GALR2 SIPA1 KCNA1 OR2S2 CLGN SLC44A2 PKHD1 IGF2BP2 CLNS1A SLC75A1 PRKAA1 OPRM1 SPR CAVIN1 HNRNPK PF4 ICAM5 NMUR1 UHRF1 POU6F1 TP53BP1

Column: 41598_2018_25357_MOESM4_ESM.xlsx-Pathway_database-Unnamed_427
Caption: we queried the induced DE genes in the MSigDB database32. Nine of the top 1**5**  Supplementary table 5
Genes (70): MIPEP CLIC1 RUVBL1 OR2T1 FOXK2 NANOG IFNAR1 IGF2BP3 PPM1M XIAP ORC2 GALNT3 MPZL1 KCNQ3 S1PR3 NOTCH4 IGF1 ITGB5 USF1 GTF2H1 OR14K1 NMUR2 TNK2 HSPE1 PRKAA2 PHB1 TRIM27 DHRS9 PKP1 SEC23A GPC5 PHF12 ICAM1 SLC44A3 NUP107 SPN WRN NAP1L1 PPT1 RUNX3 RSF1 HNRNPM ECT2 PTTG1 NFX1 SLC6A7 EPGN RAPSN ZBTB38 GALR3 SOX18 MYC PGLYRP3 LARGE1 HNRNPL AGO1 ID2 NR5A2 KCNA2 PPARD ST6GALNAC6 GJA5 SIRPG UHRF1 THY1 HPSE TGFB2 PTGER3 CLPTM1 USH2A

Column: 41598_2018_25357_MOESM4_ESM.xlsx-Pathway_database-Unnamed_428
Caption: we queried the induced DE genes in the MSigDB database32. Nine of the top 1**5**  Supplementary table 5
Genes (69): TIMM17A SKP2 KCNQ5 ICAM2 FOXL2 RUVBL2 PPME1 SRC NOD1 MS4A2 EIF2S1 GPC6 IGFBP3 ZEB1 SEC24B SLC6A9 CMKLR1 EDA PLK1 UTP11 DLG1 SLC44A4 CAVIN1 GALR1 PRDX2 RXRA GJC1 IGF2 GTF2H4 XIAP IFNAR2 RUNX1 ID3 EPHA1 OR2T10 NCBP1 PGLYRP4 HNRNPM MON2 PRKACB CLIC2 KCNA3 ITGB7 PHF12 NFYA TRPC4AP SOX21 TNKS PHF21A NUP133 YARS1 PPT1 HNRNPR RARB NPAS2 CIAO3 OR1A1 TGFBI NR6A1 SCAP RIDA OSGIN1 LCK RAX GBA2 UTF1 MYCN HTRA2 ST8SIA1

Column: 41598_2018_25357_MOESM4_ESM.xlsx-Pathway_database-Unnamed_429
Caption: we queried the induced DE genes in the MSigDB database32. Nine of the top 1**5**  Supplementary table 5
Genes (69): PRKAG1 VCP SRGN SLC7A2 ZFHX3 PTTG1 TP53RK PRKCA HS3ST3B1 ICAM3 NRF1 PHF5A MYF5 DLK1 YWHAZ SEC24C ITK PMF1 OSM SCARA3 NFYB SOX30 GPER1 GJD3 IGFBP4 GALR2 KCNS1 SLC44A5 PRDX1 HNRNPU LDB1 NCBP2 TIMM17B NPM2 EDA2R VEZF1 ST8SIA2 NIPSNAP2 CNGA1 NUP160 SAP18 OR1A2 SAFB RUNX2 NBN MTNR1A IFNGR1 HNRNPR RB1 PPP1CA NOD2 FOXN1 YARS1 PHF21A THBS4 CLIC3 RBP3 PGR IFI16 EIF2S2 HUWE1 KCNA4 MRC1 IGF2BP3 TRRAP EPHA2 SLAMF1 GTF3C1 OR2T11

Column: 41598_2018_25357_MOESM4_ESM.xlsx-Pathway_database-Unnamed_430
Caption: we queried the induced DE genes in the MSigDB database32. Nine of the top 1**5**  Supplementary table 5
Genes (68): PRKCB PML SLC29A2 HNRNPUL1 TINAG ICAM5 GALR3 GTF3C2 TPST1 GCGR SLC9A6 RARB PIAS4 SLCO1A2 NCBP1 EPHA3 PPP1R17 HNRNPU TSPYL2 EDARADD RCAN1 MTNR1B RUVBL1 PRKCE NOTCH2 KDM5A OR1B1 NCK1 SCG2 GLCE EIF3A OTUD7B IFRD1 TIMM23 SP1 FOXN3 IKZF1 NFYC KCNA5 CMKLR2 MYF6 VHL SEC24D OR2T12 ZBTB14 DMBT1 PRELP LECT2 NUP205 NPTN CILK1 STIM1 YWHAZ SALL1 CLIC4 ST8SIA3 MSR1 SAP30 NRG1 MAP3K20 IFNGR2 IGFBP4 CNIH2 ITPR2 RBAK PGRMC2 HS3ST5 VEGFA

Column: 41598_2018_25357_MOESM4_ESM.xlsx-Pathway_database-Unnamed_431
Caption: we queried the induced DE genes in the MSigDB database32. Nine of the top 1**5**  Supplementary table 5
Genes (68): SP100 NHP2 GTF3C3 SCAF11 DMD NCK2 VWC2 ITPR3 PLA2R1 CLINT1 ST8SIA4 PIK3R2 SEC31A SATB1 PRKCD GPR12 TIMM44 RCVRN PRKACG IGF1 NPY ECPAS NUP214 MYO6 ICMT ZFPM2 SPDYA HNRNPDL SLCO1B1 OR1C1 ZNF346 FOXO1 PA2G4 RB1 KCNA6 EIF3B IGHMBP2 PNMA1 OR2T2 PICK1 EPHA4 VPS4B MAP3K20 EDN1 TTF2 PRKCZ RBBP8 IGF2R RXRA IFNAR1 GCNT1 MTSS1 HNRNPUL1 GAS1 SELE MTX2 NRIP1 TMPRSS11D CNKSR1 PPP2CA STX4 TPST2 GLMN LGI1 VPS72 NCK1 IKZF3 HS6ST1

Column: 41598_2018_25357_MOESM4_ESM.xlsx-Pathway_database-Unnamed_432
Caption: we queried the induced DE genes in the MSigDB database32. Nine of the top 1**5**  Supplementary table 5
Genes (68): GTF3C4 SLCO1B3 PACSIN3 MXI1 PRKCE PNN IL10 PITX2 PLXNA1 PPP2CB LHB JAK1 NRP1 CLIP1 FOXO3 CNN2 GPR137B ZNF443 SELENOS ST8SIA5 ZHX1 ZNF346 HOOK3 SLCO2A1 WRN NPY1R YBX1 EIF3C HNRNPDL STXBP3 TNFAIP2 IGF2 EPHA8 SCRN1 NUP98 NKX2-5 GLRX2 NCOA6 PRL OR1D2 GBA2 RBAK KCNB2 RYBP SCAND1 RBM14 EDN2 NCK2 IGSF1 SPEG KIF11 PIM1 HSP90AA1 TPTE MUSK RDH10 IDE OR2T27 VPS72 TIMM50 GDE1 DOLPP1 U2AF1 NRL IFNAR2 MYOD1 SP2 SEC61A1

Column: 41598_2018_25357_MOESM4_ESM.xlsx-Pathway_database-Unnamed_433
Caption: we queried the induced DE genes in the MSigDB database32. Nine of the top 1**5**  Supplementary table 5
Genes (68): OR2T29 KIF15 DOP1A NUP42 PPP2R1A RBBP8 S100A11 XIAP GTF3C5 JAK2 GLYCTK HOXC10 ZHX2 SP3 KCNC1 PAIP2 SPHK1 CNPY2 PRKCG SEC61A2 YBX2 MZF1 SDAD1 IL12B EDN3 XRCC6 EIF3D SELENOP PKHD1 ZNF443 SNTB2 SCMH1 HOOK3 NCOA6 STT3A PROK2 HSPA4L IGSF6 SYK UBE2I PROC IGF1R RBPJ FOXO4 NSD1 IFNGR1 PLAGL1 CLN3 RDH12 NIPSNAP2 LHCGR GGCX TINF2 NCR1 PNO1 SMARCD3 TNFRSF11B IGFBP3 NPY2R MYBBP1A PLXNB1 EPHB1 NCK2 ELP1 OR1D4 GPR15 TRAF6 NKX2-8

Column: 41598_2018_25357_MOESM4_ESM.xlsx-Pathway_database-Unnamed_434
Caption: we queried the induced DE genes in the MSigDB database32. Nine of the top 1**5**  Supplementary table 5
Genes (66): PPP2R2A RDH5 JAK3 NUDT2 EPHB3 STT3B SOD3 NAA15 TNXB LHX1 SPOCK1 EIF3E ZHX3 GTF3C6 PROK2 NCSTN NKX3-2 PML PROX1 PPARD KIF1B YY1 GGT5 NR4A3 GCGR SENP2 IL11RA KCNC3 SAP18 NDFIP1 SCML1 IGFBP4 SMPD1 PAIP2B GMFB MYH10 RBM14 IL17F POLA1 SP4 TRAF7 HS3ST1 SEC61B OR2T3 FOXP3 IKBKB GPR17 HSPB1 NDUFA13 NUFIP1 IGF2BP2 TLK1 SERP1 REST DOP1B HOXC10 OR1D5 IFNGR2 PRKCH CLN5 EDNRA YWHAG UBTF PLAGL1 TBXA2R CNR1

Column: 41598_2018_25357_MOESM4_ESM.xlsx-Pathway_database-Unnamed_435
Caption: we queried the induced DE genes in the MSigDB database32. Nine of the top 1**5**  Supplementary table 5
Genes (68): SRA1 TEK NDFIP2 KCNC4 IL18 ZBTB16 PPP2R3A IKZF1 EPHB4 SEC61G HS3ST1 ZBTB32 HSD17B2 CLN6 SCML2 OPA1 GTPBP4 PRKCB IL12RB1 OR2T33 TRIB1 PLG SCAP SERPINE1 LHX3 UGGT2 PAWR DPM1 OR1E1 GHR FRK GCNT1 YWHAH EIF3F GPR176 PRKCI MYH6 JUN PRUNE2 NUP62 PTCH1 IGFBP3 NDUFS4 IGF2R ZMIZ2 TLK2 EDNRB KIF22 SETX GMFG SMPD2 POLB RBPJ NRTN CNR2 SULT1A2 IKZF3 HSPBP1 SPHK1 RDH8 SPI1 POLR2K RIPPLY1 NME2 NAA16 TPT1 NUFIP1 NF1

Column: 41598_2018_25357_MOESM4_ESM.xlsx-Pathway_database-Unnamed_436
Caption: we queried the induced DE genes in the MSigDB database32. Nine of the top 1**5**  Supplementary table 5
Genes (69): SPIB RNF14 TRIB2 LHX6 ORC2 KCND3 GUCY2D SCRT1 PRKCE PPP2R3B SEMA6D SMPD3 HSD3B1 USH2A OR1E2 KEAP1 NUP62 NMI IFNL1 YWHAZ IL12RB2 KIF23 IKZF3 PRKCZ IL1RAPL2 OPTN HSD17B2 NECAB3 ELP1 NDUFA13 FST NFAM1 ZBTB32 GOPC TF ZMYND11 REST GHRHR EIF3H SELL HSPE1 UTP18 MYH7 PAX7 SSR1 CLN8 POLG2 SPHK2 CNTFR NANOG NUDT4 PSEN1 SERPINH1 GDE1 REN GPR183 ZBTB38 SERPINA3 PTCH2 TFCP2L1 TMED10 DPM2 EEF1D PML POLR2L OR2T34 SF1 IGSF1 EPOR

Column: 41598_2018_25357_MOESM4_ESM.xlsx-Pathway_database-Unnamed_437
Caption: we queried the induced DE genes in the MSigDB database32. Nine of the top 1**5**  Supplementary table 5
Genes (69): PRKCG SPINT1 IKBKE NOL3 TFPI LIG1 GIPR GPAA1 FUBP1 OR2T35 RENBP ZBTB38 NEUROD2 CLPX KIF25 RNF4 RIPPLY1 PTPA PCBP4 GUCY2F SST PRKD1 SESN1 POU1F1 SQSTM1 IL13RA1 POLR1C DPM3 ZEB1 HSD3B2 OR1F1 EIF3I NUP62 HSD3B1 NUSAP1 HTRA2 SF3A1 SHOX IL4 POLR3C ZNF136 TRIM23 KCNE1 NDC1 UTP11 SH3GL2 PA2G4 SMPD4 IL2 TGFB2 SET EEF1E1 NDUFS3 IL10 EPS15 CIAO3 MYH9 PSEN2 CNTN2 SLC25A12 IGSF6 NLK GPR19 KIF11 UTP20 PTF1A ORAI1 MAP3K20 GGCX

Column: 41598_2018_25357_MOESM4_ESM.xlsx-Pathway_database-Unnamed_438
Caption: we queried the induced DE genes in the MSigDB database32. Nine of the top 1**5**  Supplementary table 5
Genes (68): TGFB1 SETX TLR1 NLRP12 TMSB4Y PRKD3 SF3A2 SIGIRR IL20 NBN DRD1 FURIN OR2T4 IL10 SH3KBP1 IL15 SPINT2 PARP1 GPR20 GPX3 UTP3 P2RX1 MYL6 GJA1 NDUFS4 SPHK1 PCGF6 RORB EFNB3 NOLC1 HUWE1 GZMA ZEB1 ZNF143 PPP2R5C POLR1E KIF2C CNTNAP1 OPRD1 LIG3 HSD3B2 GGT5 IL12B HSP90B1 RGR KIF15 KCNE5 SRCAP ERBIN ORAI1 IL11RA PTEN POU2F1 RNF14 UTS2 SLC25A13 NEUROG1 POLR3G PTH SIM1 ZFHX3 TSC1 PRKCH ZAP70 EIF3J IL7R SSTR1 OR1G1

Column: 41598_2018_25357_MOESM4_ESM.xlsx-Pathway_database-Unnamed_439
Caption: we queried the induced DE genes in the MSigDB database32. Nine of the top 1**5**  Supplementary table 5
Genes (69): KIF18A IL17RB IL12RB1 OR1I1 POU2F1 EFS TGFB2 NMBR CMPK1 HSP90B1 SF3A3 SLC25A4 IL27 RGS16 ZBTB16 ZNF146 ILF2 PRKDC NCBP1 PPP4R2 IL17F GPR21 SIN3A GJA4 TLR3 PACSIN3 SHC1 PTH1R PAX8 RNF4 RPL6 GHR VCX FUT1 DRD2 GZMB GRK1 OR2T5 PTGER3 COG2 POU4F2 VCAN ZBTB14 POLR2A ZFHX3 NEK6 SSTR2 HSPD1 EIF4A1 TNNT2 NONO SREBF1 LIMK1 KCNE2 PDCD4 ERBB3 TSG101 PRKCI MYL6B NF2 IL12A SIM2 PATZ1 OPRK1 SFN SPTAN1 KIF3B CILK1 SPHK2

Column: 41598_2018_25357_MOESM4_ESM.xlsx-Pathway_database-Unnamed_440
Caption: we queried the induced DE genes in the MSigDB database32. Nine of the top 1**5**  Supplementary table 5
Genes (68): EGF IL3 ERBB4 TNP1 NF1 SGK1 PDIA3 GHRHR POP1 CNIH4 SIPA1 SSR3 COL13A1 PDS5B NOP14 KIF20A NFAM1 HASPIN IL12RB2 PAWR PRKCZ OPRL1 SLC25A6 TGFB3 NCK1 SIRT1 OR1J1 HSPD1 ZNF443 RHO ICMT SF3B2 SSTR3 POU2F3 PTHLH POFUT3 KCNG2 GPR22 PPARD PTH LMO4 ZFPM2 IL12B GJA8 RORB VEGFA IL1R1 HTATIP2 EIF4A2 ZNF148 ZBTB14 H1-7 RPS6KA4 NMUR1 SREBF2 MYO1E DRD3 TLR4 IL18 SPTLC1 PRKG1 VCX3A SLC26A3 PPP5C KIF3C PCBD2 ILF3 OR2V2

Column: 41598_2018_25357_MOESM4_ESM.xlsx-Pathway_database-Unnamed_441
Caption: we queried the induced DE genes in the MSigDB database32. Nine of the top 1**5**  Supplementary table 5
Genes (69): SGK2 OR1J2 SLC2A4RG IDE SKP1 THBD IL17A PCBP4 MYO6 TNXB IL1RAPL2 H2AX RPL6 HTRA2 SSTR4 VCX3B ING2 SPTLC2 STAT2 PRKD1 KIF5A LMX1B IL13RA1 SF3B3 PDLIM7 GPR25 SIRT2 NFATC1 POU4F1 COL17A1 NHERF4 IL31RA NMUR2 PTK2B ZNF157 SPCS1 GSK3B ZFPM2 KCNH1 NCK2 ST6GALNAC4 OPRM1 GIPR PTPRC PPP6C CNKSR1 PAX1 NF2 EREG KIF22 ZNF675 HTATIP2 RIMS1 FUT2 TLR6 POP7 EIF4B PPM1D GJD3 EGFR ZMIZ2 OR2W1 TSSK2 DRD4 VTN NOP56 RPS6KA5 IL1RAP PRKG2

Column: 41598_2018_25357_MOESM4_ESM.xlsx-Pathway_database-Unnamed_442
Caption: we queried the induced DE genes in the MSigDB database32. Nine of the top 1**5**  Supplementary table 5
Genes (68): PPM1G TOMM22 PTPN6 MACROH2A1 SIRT4 STAT3 NOTCH1 RPS6KA4 GPR3 OTUD7B SKP2 HTRA2 COLEC12 PPL IL4 POU4F2 PEA15 PAX2 SQLE SMAD2 IL15 KCNH2 TSSK3 STAC ERMAP RIT2 KIF23 NCOA6 FUT4 SF3B4 PRKD3 PRKX IL17F OR1J4 RAB3D ZHX1 KIF5B NFAM1 IL36R ING4 MYO9B GLE1 ICA1 THBS1 IL2 IGF1R SGK3 EIF4E VWC2 CNTRL GJA1 ZNF174 ZMYND11 OR2W3 EID2 PRDX4 SSTR5 PDPN PCSK9 WDHD1 SPCS2 GSN NOP58 LRCH4 NFATC2 RREB1 DSC1 TLR7

Column: 41598_2018_25357_MOESM4_ESM.xlsx-Pathway_database-Unnamed_443
Caption: we queried the induced DE genes in the MSigDB database32. Nine of the top 1**5**  Supplementary table 5
Genes (66): IFI16 PAX3 ZNF136 DSC3 RRN3 POU5F1 CNTROB EIF4G1 COPA IL17RB PPP4R2 GLP1R ZHX2 RPS6KA5 TSSK4 TLR8 PEA15 PPP1R13B IRAG2 SIRT5 SMAD3 PRKAA1 NPBWR1 KCNH4 OR2Y1 RLBP1 IL18 PEG10 OXSR1 ZNF177 PDCD5 MACROH2A2 IGF2BP2 GJA4 GPR31 SRD5A1 ICA1 RAG1 EVI2B NFATC3 IL27RA FUT5 NDUFA13 TOMM34 SIGIRR IL20 EIF2AK3 INHBA NFATC2 STBD1 KIF26A WDR4 GTPBP4 NOTCH2 THPO SPCS3 VWF OR1K1 KIF5C PTPRC STK36 IL7 NAGPA SMURF1 PROCR STAMBP

Column: 41598_2018_25357_MOESM4_ESM.xlsx-Pathway_database-Unnamed_444
Caption: we queried the induced DE genes in the MSigDB database32. Nine of the top 1**5**  Supplementary table 5
Genes (68): LRRC4C TIMP1 POU6F2 GYPC SLC29A2 NLRC4 GJA8 RSF1 WFDC12 GLP2R PTAFR ZHX3 TOP2A PYCARD TSSK6 WRN SMAD4 COG1 ROM1 NFE2 PDCD6 KIF2A IGFBP3 ELK3 PPP1R15A NDUFS4 IL20 IL1R1 FUT6 NOTCH4 SMAD3 DSCAM CXCL8 IGF2R PRMT1 RREB1 KCNJ1 PRKAA2 GPR32 SMURF2 PRC1 PEX1 INTS1 KIFAP3 ZNF189 IFI16 IFNLR1 P2RY1 NPBWR2 EVL PER1 EIF4G2 OR2Z1 TLR9 IL27 SPHK1 STEAP2 HAT1 PAX5 OR1L1 ZNF143 SUB1 STIL SRD5A2 RASA1 SLA2 COPB1 NAPA

Column: 41598_2018_25357_MOESM4_ESM.xlsx-Pathway_database-Unnamed_445
Caption: we queried the induced DE genes in the MSigDB database32. Nine of the top 1**5**  Supplementary table 5
Genes (67): KCNJ14 INHA PDCD7 TTN XPO1 SLU7 COG2 SMARCA4 PRMT2 NPFF TP53 KIFC3 WFDC2 ZMIZ2 RASGRP4 NOVA1 NAPG SOCS1 SLC2A4RG RRN3 RP1 SUDS3 IL1RAP PPP1R9B IGF2R PEX10 RAB3D IL22RA2 KIF2B IL3 GLRA1 GPR34 HAT1 IFNL1 SRP14 NFKB2 TM4SF4 ZNF148 NLRP12 INTS10 PRKACB P2RY11 PSEN1 SMAD4 PAX8 RUNX1 PPARD GJD3 ELMO1 OR1L3 STRN4 OR3A1 SRD5A3 ZNF202 PEX14 FUT7 DST NECAB3 SYK TLN1 HCFC1 F11R EIF4G3 PTCH1 ELP1 LSAMP COPB2

Column: 41598_2018_25357_MOESM4_ESM.xlsx-Pathway_database-Unnamed_446
Caption: we queried the induced DE genes in the MSigDB database32. Nine of the top 1**5**  Supplementary table 5
Genes (67): SREBF1 SMAD7 STS NFX1 NEUROD2 IL2RB IL27 NLRP2 FUT8 PBX1 GNRHR ELP1 ZNF157 RP2 PTGER1 GLE1 LSR PDF ZMYND11 TMSB4X PRKAG1 COPE RSF1 RACGAP1 SOCS3 HBS1L EIF4H RBP2 XRCC6 SMAD2 ENG ILF2 OR1L4 WNT2B INHBA PEX12 KCNJ3 NPAS2 NCBP2 F2R TACSTD2 KLC1 HCFC2 RUNX3 TM4SF5 KIF2C NPFFR2 SRP19 TPD52L1 INTS12 IL31RA P2RY2 COG3 GPR35 ZBTB18 PSEN2 PF4 TWF1 SMARCA5 PRMT5 PPARG IL36R IKBKE PPP2R3B SUFU EBP OR3A2

Column: 41598_2018_25357_MOESM4_ESM.xlsx-Pathway_database-Unnamed_447
Caption: we queried the induced DE genes in the MSigDB database32. Nine of the top 1**5**  Supplementary table 5
Genes (68): FUT9 NEUROG1 IQCB1 RAF1 ECE1 SREBF2 TAL1 PRMT7 OR1L6 ZNF254 SMAD3 TNFRSF8 KLC2 IFNL1 TXK SMAD4 ENOX2 IMMT IL4 IL10 SRP54 P2RY4 ILF2 RUVBL1 RPE65 COPG1 IL2RG SOS1 PTPA PPARGC1B NR0B1 ENPP2 F2RL1 HCFC1 NCKIPSD SUMO1 OR3A3 PHB1 ZNF174 TPPP RUNX1 TP53 WNT5A PBX3 GOLGA5 NPR2 PEX13 PRKCB LST1 RET PTBP1 KIF3B IL27RA STX16 PTGER2 HCLS1 NFYA SMG6 KCNJ4 XRN2 GPR37 INTS2 SMC1A NLRP3 GLP1R COG4 PDGFA ZNF136

Column: 41598_2018_25357_MOESM4_ESM.xlsx-Pathway_database-Unnamed_448
Caption: we queried the induced DE genes in the MSigDB database32. Nine of the top 1**5**  Supplementary table 5
Genes (67): RAG1 YARS1 IL3 GPR39 IL12A EPAS1 RXRA PEX14 ZNF143 SMUG1 TREM1 KPNA1 GOLGB1 OR1L8 ECE2 SMARCA2 HCK PRKCD STAR P2RY6 KIF3C SPSB1 COPG2 NPY IFNLR1 PDPN ZNF263 STX2 TRNT1 YEATS4 PBX4 IMP3 NR0B2 ENPP7 PRMT8 KCNJ5 F2RL2 IL6R NFYB TNIP1 NF2 NECAP2 LY6H SNAPC2 IMMT FYB1 RUNX3 SRP68 TBC1D8 NME1 IL4R COG5 GLP2R PHF12 PPIE PPT1 TYK2 SMAD4 PTK2 INTS3 SUPT3H HDAC1 PTGER3 RHOB IRX4 RPGR ZNF177

Column: 41598_2018_25357_MOESM4_ESM.xlsx-Pathway_database-Unnamed_449
Caption: we queried the induced DE genes in the MSigDB database32. Nine of the top 1**5**  Supplementary table 5
Genes (67): OR4A15 IMP4 IMP3 IL6R ECEL1 NFYC TRPC3 GOLIM4 PRP4K PEX16 NEFL ZBTB16 PCBD2 PGF NPY1R SYTL1 TSC1 ITGA11 ZNF189 SNN ZNF146 COPZ1 PHF21A PRDM1 PTPN21 TRAK1 GPR4 ZNF274 NFAM1 SNAPC3 F2RL3 PQBP1 IL7 INTS4 HCLS1 SRP72 RNH1 KPNA3 KCNJ6 ENTPD4 SMARCA4 LYN IL12B RUVBL1 NR1D2 IFNL1 KIF4A RASA1 STARD4 OR1M1 SMARCA1 PAG1 HDAC10 RRH NME2 SUPT4H1 RYBP UBB GLRA1 PTGER4 SPSB2 PRKCE IL31RA FYRD1 FZR1 COG6 EPGN

Column: 41598_2018_25357_MOESM4_ESM.xlsx-Pathway_database-Unnamed_450
Caption: we queried the induced DE genes in the MSigDB database32. Nine of the top 1**5**  Supplementary table 5
Genes (66): PTGFR ZNF281 PRDM1 EPHA1 IL6ST INTS5 UBE2C GNAS RXRA HDAC11 KIF4B INA FADS2 EPB41 OR4A16 NME3 ZNF148 PRSS3 PRDX2 HDAC10 PCGF6 RS1 IL2RB COG7 OR1N1 SRP9 IL17A SNAPC4 STARD5 CXCL8 NKRF ROBO2 ITGA2 SAP18 TRNAU1AP IMP4 TSPO CORIN FASTKD4 PAK1 NR2C2 SMARCA2 ZNF202 RELA NF1 SUPT5H SMARCA5 TRPC6 PIAS4 EDA PHF5A SPSB4 GAA KPNB1 NPY2R PRKCG MAB21L2 IL4 GOLM1 PURA NFATC1 SOD1 SYTL2 PEX19 GPR42 KCNJ8

Column: 41598_2018_25357_MOESM4_ESM.xlsx-Pathway_database-Unnamed_451
Caption: we queried the induced DE genes in the MSigDB database32. Nine of the top 1**5**  Supplementary table 5
Genes (66): RYBP SOD2 PRG3 TAC3 EDEM1 PSEN1 ZBTB18 TSC1 IL5 SMARCA5 OR1N2 PDCD4 PTGDR2 SMARCB1 NKX2-5 SPTBN2 GP1BA IL9R PURB TSSK6 ZNF157 NFATC2 TBX2 CORO1A PARD3 ZPR1 NR2E3 OR4A47 INCENP KIF5A IL17F PEX26 PTH1R KRTCAP2 EPB41L2 RHOB RTP3 EPHA2 TADA3 GNRHR NOD1 MAFB HDAC2 ROBO4 INA PRKCH NPY5R INHA NFAT5 PRDX3 ITGA7 PIK3R2 LRATD2 COG8 HDAC11 SCAP TRPC7 PLAGL1 SNAPC5 GABPB2 STARD6 ZNF282 UBE2D1 KCNK1 INTS6 IL2RG

Column: 41598_2018_25357_MOESM4_ESM.xlsx-Pathway_database-Unnamed_452
Caption: we queried the induced DE genes in the MSigDB database32. Nine of the top 1**5**  Supplementary table 5
Genes (67): SPDYA GPR45 PIM1 OR1Q1 PRKCI TARS1 IL4R ZNF274 OR4A5 UBE2E1 PREB NLRC3 PTH2R NOD2 PEX3 TSFM PER1 SRPRA NFKBIE PXN GOLGA5 ZNF174 STS GAD1 COLEC10 RTP4 INHBA EDNRA RORB PLEKHG5 HDAC3 ZNF345 TAF1L ERAP1 RHOT1 SAP18 ING2 KCNK6 SRC SMARCC1 HDAC6 CAPN15 L3MBTL4 KIF5B PARK7 NRTN EPHA3 TUBA4A SMARCAD1 PRKCG NR2F2 NFATC3 TBX3 INCENP ZNF254 TTK IL6 MAL INSR INTS7 SCRT1 PSEN2 GP5 ITGAX IL18 COX15 FASLG

Column: 41598_2018_25357_MOESM4_ESM.xlsx-Pathway_database-Unnamed_453
Caption: we queried the induced DE genes in the MSigDB database32. Nine of the top 1**5**  Supplementary table 5
Genes (65): INSL4 COX18 ERAP2 NFE2 FCAR PRKCZ PTK7 GOLGB1 ITGB1BP2 SRPRB OR4B1 RYR1 HFE PSENEN ITGA1 TAF6L ZNF281 VAV1 IL9 NFKBIL1 RHOT2 KCNMA1 HDAC4 GP6 IL6R NLRP12 GPR50 TEP1 PRG3 TTN SCAP STIM1 PEX14 ING2 NR3C1 SPRR3 LAMB1 EPHA4 NTRK1 EDNRB PKHD1 PEX6 SULT2A1 SMARCAL1 SMARCC2 PCBP4 SON KIFAP3 ZNF177 COMMD4 TBX5 INTS1 OR1S1 TSPAN7 GADD45A RABGAP1 IL20 PLG INTS8 ZNF35 NOL8 RPS19 SHOX UBE2E2 MAML3

Column: 41598_2018_25357_MOESM4_ESM.xlsx-Pathway_database-Unnamed_454
Caption: we queried the induced DE genes in the MSigDB database32. Nine of the top 1**5**  Supplementary table 5
Genes (67): IL22RA2 MAP1S ITGA10 KIR2DL1 ERC1 UBE2N PDIA2 RIPK1 PRKAR1A OR4C11 RAD51 HGFAC PRKRA ZNF189 NOP2 PRKD1 PEX7 COPA ILK NFKB2 RYR2 SMARCB1 TCF19 FCER1A NLGN1 SUMF1 KCNMB2 SIN3A COX6B2 INTS10 GOLIM4 STUB1 NR5A1 PTPRA HDAC5 INSR NOAZFP SCRT1 NTRK2 INTS1 GP9 GADD45G GPR52 ITM2B EEA1 TUBE1 RPS6KA3 SQSTM1 OR1S2 TAF8 NLRP3 SMARCD1 PTCH1 INTS9 ZNF345 PLAGL1 TM4SF4 PFDN5 EPHB1 IL6ST LAMC1 TSPAN8 ZNF350 SSR1 VAV3 PLK2 SOX13

Column: 41598_2018_25357_MOESM4_ESM.xlsx-Pathway_database-Unnamed_455
Caption: we queried the induced DE genes in the MSigDB database32. Nine of the top 1**5**  Supplementary table 5
Genes (66): SUMF2 PTEN PGAP1 NME2 SAG IL27 PTPRB NFX1 TARBP1 PMAIP1 NR5A2 PDK1 EFNA1 IRF1 TCFL5 UBE2V1 SSR2 HGS GOLM1 TMBIM6 EPHB3 IQCB1 PRKD3 SYK COPB1 SREBF1 CPE RTN4RL1 TUBG1 MAP4K1 OR4C12 RAE1 HDAC6 SHOX SMARCC1 ZNF202 SOX14 PHB1 ERGIC2 JAG2 TSPO VCL IL9R OR2A1 THAP12 GPR55 NLRC4 GAL3ST1 PRKCQ ZNF346 SIRT1 PLG GPA33 LDB1 FCER1G INTS10 RIPK3 KIR2DL2 ING4 ITGA11 INTS12 NOTCH2 SMARCD2 ZNF354A NTRK3 KCNMB3

Column: 41598_2018_25357_MOESM4_ESM.xlsx-Pathway_database-Unnamed_456
Caption: we queried the induced DE genes in the MSigDB database32. Nine of the top 1**5**  Supplementary table 5
Genes (65): OR2A12 SRXN1 TMED10 ZNF367 SOX3 ZBTB18 PROC HIPK3 KIR2DL3 IRF2 INSR INTS2 TARBP2 NTSR1 UBE2V2 NR6A1 SIRT4 ADGRG1 NOTCH4 RND1 PRKDC PRPF6 IRX4 COPB2 TAB2 RTN4RL2 GALNT1 PML SYNJ1 SCN10A LDLRAP1 SIN3A CPM PTK2B EPS15 NOD2 NFYA PDPK1 RAN IFNL1 SSR3 TUBGCP2 KCNMB4 OR4C13 EFNA3 ZNF350 PI4KB VEGFA PHF12 TCIRG1 SMARCC2 SMARCD3 NLRP12 GP1BA GPAA1 MAP4K2 JAK2 ING5 HDAC7 PTPRC ITGA2 FCER2 ERGIC3 GFUS INTS12

Column: 41598_2018_25357_MOESM4_ESM.xlsx-Pathway_database-Unnamed_457
Caption: we queried the induced DE genes in the MSigDB database32. Nine of the top 1**5**  Supplementary table 5
Genes (67): COPE INTS3 MAPK12 SCN1B KIR2DL4 VEGFB PIAS1 RNF7 POU1F1 NLRP2 POU3F2 ZNF43 PTK6 PHF21A PRKG1 SIRT5 KCNN1 ZNF593 GP5 SOX4 GALNT2 ITGA1 ITGA3 TMED2 NRF1 FCGR3A GPC1 TUBGCP5 PTPRD HDAC8 PICALM NUP62 OR4C15 EFNA4 ZNF396 INHA OR2A14 IRF3 TUFM ERLIN1 GPR6 ZNF254 SMARCD1 SSR4 TAP1 UBE3C CRIPTO JARID2 NPAS2 CR1 TBX10 INTS2 RUNX1 HMGA1 ITGA11 SYNJ2 EPS8 LIG4 SIRT1 RANBP9 STIP1 NFYB SMARCE1 NOTCH2 PSMG4 PROK2 IL3

Column: 41598_2018_25357_MOESM4_ESM.xlsx-Pathway_database-Unnamed_458
Caption: we queried the induced DE genes in the MSigDB database32. Nine of the top 1**5**  Supplementary table 5
Genes (65): NOTCH4 PHF5A ERBB2 HPRT1 KCNN3 STK25 UBE4B SOX5 SMC1A JRKL SKIL INTS4 OR2A2 PTF1A ZNF45 IRF4 VEGFC MAPT ZNF76 INHBA ADGRG2 NLRP3 PICK1 CRHR1 POU2F1 ERLIN2 NUP85 HACD1 ROBO1 LMO4 INTS3 TAP2 TBX19 SCN2B ZNF263 NFYC ZNF506 PSEN1 NPM2 COPG1 EFNA5 KIR2DS1 ST3GAL1 NRIP1 RUNX2 SIRT4 ITGA2 GPC3 TMEM59L ITGA5 TUBGCP6 GALNT6 FFAR1 PTPRE TUSC3 GP6 RB1 PPARA SMARCD2 ITGA10 HDAC9 TFDP1 OR4C16 IL31RA PRKG2

Column: 41598_2018_25357_MOESM4_ESM.xlsx-Pathway_database-Unnamed_459
Caption: we queried the induced DE genes in the MSigDB database32. Nine of the top 1**5**  Supplementary table 5
Genes (66): HDGFL3 GPC4 NKRF IL4 SUMO1 ZNF274 ROBO2 GPR65 MARK4 TMX1 KIR2DS2 TGFA FFAR2 ITGA7 RBPJ TBX2 TBL1X NMUR1 PYCARD PRKX ZNF593 ERBIN POU4F2 OR4C3 TYMP SLA2 SMARCD3 GP9 PTEN OR2A25 OPN1MW VPS45 INTS4 ITGA11 NPTN EFNB1 TYMS PTPN12 SP1 SIRT5 ST3GAL2 PPARG PKD2 GALNT7 ITGA8 SCN4A KCNN4 PIAS4 S100A7 UBQLN3 PIGU NPAS2 INHBB ANOS1 MAD2L1 PTPRF CRHR2 ZNF638 HPS4 SMC2 ELOC COPG2 IRF7 INTS5 ERN1 NRL

Column: 41598_2018_25357_MOESM4_ESM.xlsx-Pathway_database-Unnamed_460
Caption: we queried the induced DE genes in the MSigDB database32. Nine of the top 1**5**  Supplementary table 5
Genes (63): TBX21 PKD2L1 ERBB3 SLC2A4RG ZNF74 KCNQ1 FFAR3 NMUR2 UBE2N CRIM1 OPN3 NPY PYDC1 GPR68 GPC5 TGFB1I1 PTPRG KALRN TACR1 PTHLH SMC3 GATA1 NPC2 ERO1A PIK3CB HPSE TNF ITGA2 ZNF281 PIR INTS5 EFNB2 SCN5A GPA33 PPARGC1A NSD1 ITGAX SKIL MATK OR4C6 SMARCE1 KIR3DL1 VWF IL5 SP110 UCHL1 MAGED1 SART1 INTS6 NKX2-5 COPS2 IRF8 PTPN13 ITGA9 ST3GAL3 TYR RCC1 TBL1XR1 INSR HES6 RORB OR2A4 PPARD

Column: 41598_2018_25357_MOESM4_ESM.xlsx-Pathway_database-Unnamed_461
Caption: we queried the induced DE genes in the MSigDB database32. Nine of the top 1**5**  Supplementary table 5
Genes (64): OR2A42 COPS3 PKDREJ UAP1 SCN7A ERO1B KCNQ2 GPC6 PTPRH HEXIM1 ELOB GATA2 SMG6 KAT6A ITGA3 PPARGC1B ERBB4 REPIN1 IP6K3 PTPRC PIKFYVE ZNF76 ITGB1BP2 NPM1 EFNB3 PITX2 UHMK1 GPAA1 RPS3A NSUN2 OPRD1 PPM1D ITGAD NNT TBX22 KIR3DL2 RIDA SP140 TGFB2 ST6GAL1 OR4D1 MAGEE1 TNFRSF6B SLA2 PTPN14 GPR75 TAOK2 SCEL FGFR1 PRMT1 RARB NRIP1 UXT SMAD2 INTS7 IL6 INTS6 ZNF282 MATN3 WDR1 TEAD1 SNAI2 NLRC3 IRF9

Column: 41598_2018_25357_MOESM4_ESM.xlsx-Pathway_database-Unnamed_462
Caption: we queried the induced DE genes in the MSigDB database32. Nine of the top 1**5**  Supplementary table 5
Genes (65): EGFR IL9 PLIN3 KLC1 UHRF2 GPER1 SCNN1A OPRK1 INTS8 RRAGA CRNN PPM1G IRAK2 HS3ST3B1 SMAD3 ZNF345 REXO4 ZNHIT3 ITGAE INTS7 NUDT21 ERC1 NR0B1 ERP29 NLRP12 NOD2 GATA3 TNFSF10 TBX3 PLAGL1 UCN2 KAT8 RB1 GPC1 MAGT1 SNF8 ISG20 QSOX1 OR2A5 ITM2B OR4D11 WEE1 TDG SPHK1 COPS5 FGFR3 GPRC5A PINK1 SMNDC1 KCNQ3 HEXIM2 PRMT2 MBNL1 VCX PTPRJ PPM1A SLC2A4RG TEAD2 ST6GALNAC2 ITGA5 THEM4 TGFBI SCG2 PTPN18 NRP1

Column: 41598_2018_25357_MOESM4_ESM.xlsx-Pathway_database-Unnamed_463
Caption: we queried the induced DE genes in the MSigDB database32. Nine of the top 1**5**  Supplementary table 5
Genes (63): TBX5 IRAK3 KCNH1 PKN1 GPRC5C ITGA8 IVNS1ABP PRMT5 ERP44 PMF1 VIL1 MBP GPC3 ILK SCIN PEDS1-UBE2V1 PLN TNFSF13B FGFR4 GATA4 ZNF35 ST6GALNAC3 GPNMB PPP1R13B INTS9 ULK1 NR0B2 TFPI SCNN1B UGCG NLRP3 COPZ1 NSD1 ITGAM SPI1 RAC1 TEAD3 OR2A7 HIC2 INTS8 NUFIP1 PTPRK PTPN2 JAG2 MAP1A SNW1 TGFBR1 EIF5A RBAK RFC1 RTKN YES1 NOP58 SMAD2 OR4D2 KCNQ5 SMAD4 OPRL1 EREG CRTAM SMUG1 KLC2 HS3ST5

Column: 41598_2018_25357_MOESM4_ESM.xlsx-Pathway_database-Unnamed_464
Caption: we queried the induced DE genes in the MSigDB database32. Nine of the top 1**5**  Supplementary table 5
Genes (64): VPS4B SPO11 JAZF1 ORC2 TCEAL1 OR2AE1 UGDH IPO5 TGFB1 TNFRSF14 INTS9 YWHAZ TP53 ITGA9 NUDT2 GPC4 TEAD4 PPP2CA MAP1B SNX6 SECTM1 USP33 NME2 CMKLR2 SCNN1G PTPRM NR1D2 ST6GALNAC4 SMAD3 JAK2 MDGA1 KLC3 RFC2 PML ESPL1 ING4 PLP2 PRMT7 GRID2 CSF1R HIF1A ZNF350 COQ4 HS6ST1 ERG PPP1R15A KCNIP2 NOX1 RBBP8 ADGRL4 SNAPC4 IRF4 RTN1 KCNS1 TGFBR2 ITGAX OR4D5 SMARCA1 PTPN21 RAD17 GATA6 FLOT1 PLCB2 OPRM1

Column: 41598_2018_25357_MOESM4_ESM.xlsx-Pathway_database-Unnamed_465
Caption: we queried the induced DE genes in the MSigDB database32. Nine of the top 1**5**  Supplementary table 5
Genes (64): SOD2 PPP2R1A NUFIP1 TECR ZFPM1 SMAD4 KLC4 NPC1 MAP2 SMARCA2 CSF2RA ITGB3 JMJD1C RFC3 TPP1 ITGAD COQ6 GATAD2A PA2G4 GPC5 SNRNP200 ISG15 SREBF1 KDM5A HINT1 OR4D6 OR2AG1 RBFOX2 PPP1R9B ST8SIA2 USP7 TGFB2 RTN4 FLT1 SCTR ZNF354A GRIK1 KCNMB2 HSP90AA1 ING5 PPARA NOD2 NR1H2 ADGRF1 PTPN22 PRMT8 RAD9A THPO ERN1 TPP2 ELOC SERPINF1 PTPRN IPO5 EMP1 ESR2 IPO7 WASF1 POLR1C JARID2 UMPS PLCE1 MDGA2 OR10J1

Column: 41598_2018_25357_MOESM4_ESM.xlsx-Pathway_database-Unnamed_466
Caption: we queried the induced DE genes in the MSigDB database32. Nine of the top 1**5**  Supplementary table 5
Genes (62): PPARD ETFA COQ7 RARRES1 PTPRN2 SMARCA5 MAP3K13 INHA GCK PPP2R3B ECPAS IPO7 PTPA TGS1 UST JMY WASF2 TRAF6 ZFPM2 ISOC2 CSF2RB KLHL13 TPPP ST8SIA3 THBD SSRP1 SOX12 SNRNP25 SMARCA1 RFC4 IQGAP1 GPC6 EMP2 JRKL NPC1L1 KCNMB4 PRP4K TIMELESS RTN4RL1 POLR1E MDK OR1D2 UPF1 HIPK2 ESR1 ZNF367 PABPC1 PTPN3 ELOA OR2AK2 NOTCH2 ITGB4 GRIK2 NR1I2 FLT3 OR4D9 RBM14 PLCH1 ITGAE HSPA4L NUP62 SFTPB

Column: 41598_2018_25357_MOESM4_ESM.xlsx-Pathway_database-Unnamed_467
Caption: we queried the induced DE genes in the MSigDB database32. Nine of the top 1**5**  Supplementary table 5
Genes (64): PTPRO STAT1 TRAT1 RBSN PPBP MAP3K3 OR2B11 RFC5 RBPJ TIMP1 TMPRSS6 TCF12 WASF3 ZNF396 SERPING1 KIF11 PTPA ITGAM ANOS1 GRIK3 VCPIP1 PLCL1 CSF3R SOX18 ETFB TIAM2 FLT4 SFTPD MEA1 ST8SIA6 NR2C2 INHBA PRSS3 RTN4RL2 PLAAT4 IQGAP1 ADGRE1 HIRA KCNN3 ITGB2 GCM1 NPC2 PPP5C PABPC4 CORO1A SMARCAL1 ISG20 UROS OR4E2 HSPB1 ADGRG4 PTPN4 SMARCA2 TPST1 OR1D4 GPER1 ESR2 JUNB POLR2B NOTCH4 ITGB6 KLHL20 SNRNP40 NUSAP1

Column: 41598_2018_25357_MOESM4_ESM.xlsx-Pathway_database-Unnamed_468
Caption: we queried the induced DE genes in the MSigDB database32. Nine of the top 1**5**  Supplementary table 5
Genes (62): RGS12 NPHP1 PPIH HIRIP3 GCNT1 WARS1 RELA STAT3 ITLN1 TIPIN TNFAIP6 EXT1 RUNX3 KIF15 TM7SF2 KALRN STS GPNMB WASL PTPN5 SNRNP48 PLD1 TPST2 PSEN1 KCNQ2 EXOSC3 GRIK4 SMARCB1 NR2F2 OR2B2 SGCA ORAI1 OR4F15 PAIP1 INHBB ISG20 IVNS1ABP JUND ITGAX RASA1 ZNF45 SMARCA5 SFRP5 MEF2A PPT1 MAP4 TRIB3 FLVCR1 TCF15 OR1D5 KLHL9 VHL SOX21 HSPBP1 PTPRR NPAS2 CSK ITGB7 ADGRF3 POLR2C CORO7 ADGRE2

Column: 41598_2018_25357_MOESM4_ESM.xlsx-Pathway_database-Unnamed_469
Caption: we queried the induced DE genes in the MSigDB database32. Nine of the top 1**5**  Supplementary table 5
Genes (63): MEF2B OR2B3 S100A4 JAZF1 TNFRSF1A CSNK2A1 STAT4 NPHS1 HSPE1 SOX30 XYLT1 SMARCC1 WBP2NL ADGRG5 PRG3 PRDM1 SMARCAL1 KARS1 SNRNP70 ITGB8 HIVEP1 FOLH1 STT3A IVNS1ABP PSEN2 ITGB3 PARN PPP1R10 GCNT3 TCF19 SGCA ZNF593 TRIM11 TNFRSF21 REST GRIN1 TRH PLD2 KLRC1 SGCB NPC2 PTPN6 ADGRE3 RASSF1 OR4F16 EXT1 OSMR TM4SF4 COX11 KIF1B INSR KEL RNF19A IVL PTPRS KAT6A MAP7 EXT2 VRK1 POLR2D NR5A1 PAX8 CMKLR2
